Gene lists read by software from the paper's tables and supplementary files (Rummagene). Names were converted to human gene symbols, whatever the organism studied; row order is not kept.

Genes (5): ERBB3, KIT, MLH1, NOTCH3, PIK3C2B
Column: biomedicines-12-02777.nxml-Table_1-Gene

Paper: PMC11673431
